Paper: PMC5126781
Gene lists read by software from the paper's tables and supplementary files (Rummagene). Names were converted to human gene symbols, whatever the organism studied; row order is not kept.

Column: genes-07-00095-s001.docx-0-Unnamed_1; genes-07-00095.nxml--Genes
Caption: Click here for additional data file
Genes (23): GABRA5, GABRE, DRD1, GABRG3, DRD2, GABRA2, TH, GABRA6, GABRA3, DRD3, GABRR2, GABRB2, GABRB1, GABRG2, DRD5, GABRG1, GABRD, GABRQ, GABRP, GABRA4, GABRA1, GABRB3, DRD4

Column: genes-07-00095-s001.docx-1-Unnamed_0
Caption: Click here for additional data file
Genes (12): GABRG2, DRD4, GABRA1, GABRA4, GABRA2, GABRG3, GABRB2, GABRB3, DRD1, GABRA5, TH, DRD2

Column: genes-07-00095.nxml--Target_gene
Caption: The annotated piRNAs mapping within the two replicated CHRN gene regions are listed in **Table 7**  The annotated piRNAs within the two replicable CHRN genesCHRNB3CHRNA6CHRNA5CHRNA3CHRNB4
Genes (6): CHRNB3, CHRNB4, CHRNA4, CHRNA5, CHRNA6, CHRNA3

Column: genes-07-00095.nxml--Replicable_genes
Caption: The annotated piRNAs mapping within the two replicated CHRN gene regions are listed in **Table 7**  The annotated piRNAs within the two replicable CHRN genesCHRNB3CHRNA6CHRNA5CHRNA3CHRNB4
Genes (5): CHRNB4, CHRNB3, CHRNA6, CHRNA5, CHRNA3
